Paper: PMC8660021
Gene lists read by software from the paper's tables and supplementary files (Rummagene). Names were converted to human gene symbols, whatever the organism studied; row order is not kept.

Column: elife-69584-fig2-data2.txt--Unnamed_0
Caption: that gained endometrial expression in the human lineage with Bayesian posterior probabilities (BPPs) ≥0.80 (**Figure 2—source data 2**)  Genes that gained expression (Bayesian posterior probability [BPP] ≥0.80) in the Hominoid (human) lineage
Genes (637): ARK2C, AVPR2, B3GNT4, BBOF1, BCHE, BCL11B, BCL2L10, BDKRB1, BEST1, BEX4, BEX5, BHMT2, BICD1, BMP8B, BMPER, BMX, BRINP2, C5, CASZ1, CBLN1, CBLN3, CCDC102B, CCDC146, CCDC148, CCDC160, CCDC178, CCDC180, CCDC184, CCDC68, CCDC78, CCDC81, CCL20, CCL28, CCN6, CCNJL, CCNO, CCR1, CCR10, CD163L1, CD177, CD180, CD22, CD244, CD28, CD4, CD69, CD7, CD72, CDH16, CDH26, CDHR1, CDK3, CDKL3, CDRT4, CEL, CELSR3, CFAP251, CFAP263, CFTR, CHI3L2, CHODL, CHRM5, CHRNE, CHST13, CIDEB, CIDEC, CIMAP3, CKAP5, CKMT2, CLDN16, CLDN19, CLDN2, CLHC1, CLNK, CLPB, CLPS, CLSTN2, CNFN, CNIH3, CNKSR2, CNR1, CNTD1, CNTN3, CNTN4, COLEC11, COMP, CORIN, CORT, CP, CPB1, CPLX1, CPNE7, CPS1, CRB2, CRH, CRISP3, CRMP1, CRP, CRYBB1, CRYBB2, CRYBG2, CRYGN, CSRNP3, CST11, CTSG, CWC22, CXCL11, CXCL13, CXCL17, CXCL8, CXCR2, CXCR3, CXCR5, CXCR6, CXXC4, CYSLTR2, DAB2, DBNDD1, DCST2, DCX, DDX3Y, DEPDC1B, DHRS9, DISC1, DLEU7, DLK1, DLX3, DLX4, DMGDH, DMKN, DNAAF11, DNAI4, DNER, DNM3, DOK3, DOK6, DOK7, DPF3, DPP6, DRC3, DRP2, DSC3, DSPP, DUOX1, DUSP15, DYRK4, EBI3, EDIL3, EFHC2, EGR2, EGR3, ELFN1, ELOVL3, EML6, EN2, EPS8L3, EPYC, ERFE, ESPNL, ESYT3, ETV5, EXTL1, F12, F8, FBLN7, FBXL16, FBXO36, FBXO41, FCHO1, FCMR, FCRLB, FGB, FGF10, FGF18, FGG, FGL1, FLT3, FNDC10, FOXB1, FOXC1, FOXJ1, FOXP2, FPR1, FREM1, FREM2, FRMD3, FSCN3, FSD1, FUT1, FUT5, GCM1, GIPC3, GJC2, GLDN, GLT1D1, GNG4, GNGT2, GP1BB, GPR143, GPR157, GPR17, GPR171, GPR37, GPR65, GPR68, GPR78, GPR82, GPR84, GPR85, GPRIN1, GREM1, GRIK2, GRIN2D, GRIP1, GRIP2, GSG1L, GYPB, GZMK, GZMM, H4C3, HAX1, HBE1, HDX, HECW2, HENMT1, HES2, HESX1, HIVEP3, HK3, HNF4G, HOXC6, HRH1, HS3ST2, HS6ST2, HTR2B, IDO2, IFNG, IGDCC3, IGF2BP1, IGF2BP3, IGSF21, IGSF22, IGSF23, IL12RB1, IL13RA1, IL18R1, IL1A, IL2RA, IL33R, IL6, INS, INSC, IP6K3, IPCEF1, IQCH, IQSEC3, IRX2, IRX3, IRX5, IRX6, ISL1, ISM2, ITIH4, ITK, IYD, JSRP1, KCNB1, KCNC3, KCNC4, KCND1, KCND2, KCNE2, KCNJ15, KCNJ16, KCNK12, KCNK13, KCNK15, KCNK2, KCNK4, KCNS2, KCP, KIFC2, KIR3DL1, KIRREL3, KISS1, KISS1R, KL, KLF12, KLHDC7B, KLHL4, KLHL6, KLK10, KLK6, KLRD1, KMO, KNDC1, KNL1, KRT5, KRT81, KRT86, L1TD1, L3MBTL4, LCN12, LDLR, LEFTY1, LEFTY2, LEP, LGI2, LGR5, LHFPL3, LHX2, LHX6, LIF, LIN28B, LIN7A, LINGO1, LINGO4, LIPC, LIPH, LMNTD2, LMTK3, LRRC15, LRRC23, LRRD1, LRRN2, LRTOMT, LSS, LTB4R, LVRN, LY6D, LY6K, LY75, LYPD3, LYPD5, LYPD6, LYPD6B, LZTS1, MC1R, MC2R, MCF2L2, MCHR1, MED12L, MEF2B, MELTF, MEX3D, MFRP, MFSD2B, MFSD6L, MLC1, MMP10, MMP17, MMP24, MMP25, MMP27, MMP8, MOV10L1, MPG, MPP3, MREG, MRLN, MRO, MROH7, MUC15, MUC16, MUC20, MUC6, MYBL1, MYCN, MYH3, MYL2, MYL3, MYL4, MYO16, MYO7B, MYOM2, MYRFL, NEBL, NEGR1, NFASC, NINJ2, NLGN1, NLGN4X, NLRC3, NLRP2, NLRP3, NMU, NMUR1, NMUR2, NOG, NOX4, NPM2, NPW, NR3C2, NRG2, NRK, NRN1, NRSN2, NRXN3, NTF3, NTRK1, NWD1, OCA2, OLFM2, OLIG3, OMD, OPRL1, OR51E1, OSBP2, OSM, OVOL1, P2RY11, P2RY13, P2RY6, PAEP, PBX4, PCBP3, PCLO, PCNX2, PCSK4, PDCD1LG2, PDE6B, PDE6G, PDE6H, PDE8B, PDZRN4, PGBD5, PHEX, PHYHIP, PIEZO2, PIF1, PIGZ, PINLYP, PIP5KL1, PITPNM3, PITX1, PKD1L2, PKHD1, PKHD1L1, PLB1, PLCH2, PLEKHG4, PLEKHG7, PLIN1, PLXNC1, PODNL1, POPDC3, POU2F2, PPM1N, PPP1R3G, PRDM6, PRDM8, PRG2, PRG4, PRKCQ, PRL, PROK1, PROX1, PRR36, PRRT3, PRSS16, PRSS21, PRSS22, PRSS36, PRTG, PTGDR, PTPN22, PTPN7, PTPRH, PTPRN2, PTPRO, PYY, QRICH2, RAPGEF5, RBFOX1, RBM11, RBP5, RDH12, RDH5, REC8, RECQL4, REG3G, RELN, RELT, REN, RET, RFPL4B, RFX1, RGN, RGS20, RHOH, RHOV, RIMS2, RIMS3, RINL, RNF112, RNF207, RNF208, RNF212, RNF32, RPP25, RTN4R, RTN4RL2, S100B, SBK1, SCIMP, SCML4, SCN3B, SCRG1, SDK2, SDS, SEC16B, SEPTIN3, SERPINB2, SERPINB7, SERPINF2, SEZ6L2, SH2D1B, SH2D5, SH3GL2, SHC4, SHH, SIDT1, SIT1, SIX2, SLC35G2, SLIT1, SLN, SMCO3, SMIM24, SMPD3, SNX22, SORCS1, SOX6, SOX9, SP5, SP6, SP9, SPEF2, SPESP1, SPINK1, SPINK5, SRRM3, STK32B, STK32C, STMN2, STOX1, STPG1, STRIP2, SUGCT, SULT1C2, SULT2B1, SV2A, SV2B, SYCE3, SYN3, SYNGR3, SYP, SYPL2, SYT1, SYT12, SYT14, SYT17, SYT8, SYTL5, TBX1, TBX21, TBXT, TCN1, TDRD9, TF, TFF2, TFF3, TGM1, THBS1, THPO, TIGIT, TIMP4, TLE6, TLL1, TLL2, TLR7, TM4SF4, TMC1, TMC5, TMEM121B, TMIGD3, TMPRSS13, TMPRSS3, TMPRSS4, TMT1B, TNFRSF4, TNFRSF8, TNFSF14, TNFSF4, TNMD, TNNI2, TNNT1, TNS4, TOX, TOX3, TPRG1, TREH, TREM1, TREML2, TRIM29, TRIM55, TRIM66, TRIM69, TRIM9, TRIML2, TRPM2, TRPM6, TRPV1, TRPV3, TRPV4, TTN, TTR, TXK, UBXN10, UGT8, UNC5CL, UPP2, USP51, VGF, VGLL1, VMO1, VSIG1, VSIG2, WDFY4, WDR72, WNT10B, WNT16, WNT3, WNT6, XCR1, XKR6, YJEFN3

Column: elife-69584-fig5-data1.xls-DEGs_HTR2-pos_vs_HTR2-neg-Genes_that_are_differentially_expressed_between_HTR2B_and_HTR2B-_deidual_stromal_cells; elife-69584-fig5-data1.xls-DEGs_HTR2-pos_vs_HTR2-neg-Unnamed_6
Caption: ‘Inflammation’, ‘Fetal Growth Retardation’, ‘Pregnancy Complications’, ‘Hematologic Complications’, and ‘Spontaneous abortion’ (Figure 5F and **Figure 5—source data 1**)  Genes that are differentially expressed between HTR2B+ and HTR2B− cells, and the pathways/disease ontologies in which they are enriched
Genes (192): ACTA2, ACTG2, ADAMTS5, ADIRF, ADM, ALDH1A1, ANXA1, APOA1, APOD, APOO, ARHGDIB, ATF3, ATP6V0E1, BABAM2, BASP1, BGN, BST2, BTG1, C1QTNF6, CAB39L, CARHSP1, CAV1, CCL2, CD55, CD59, CD68, CD82, CD9, CFL2, CHI3L2, CHST2, CITED2, CKB, CLEC2B, CLU, CNN3, COL18A1, COL1A1, COL1A2, COL3A1, COL4A1, COL4A2, COX6C, COXFA4L2, CPB1, CPXM1, CRIP2, CRYAB, CSRP2, CST3, CTSB, CTSK, CTSL, CXCL13, CXCL14, CXCL2, DCN, DEPP1, DHRS3, DKK1, DNAJB9, EFEMP1, EPS8, F3, FABP5, FBLN1, FBLN5, FERMT2, FKBP1A, FRZB, GADD45G, GAS1, GEM, GJA1, GJA4, GLB1L2, GLRX, GLUL, GNLY, GPX3, H1-2, HES1, HSD11B1, HTR2B, ID3, ID4, IER3, IFITM1, IFITM3, IGFBP1, IGFBP2, IGFBP3, IGFBP4, IGFBP6, IGFBP7, IL15, IL1B, IL1R2, ING1, INSR, ISLR, LEFTY2, LGALS3, LGALS9, LRPAP1, LUM, MAOB, MAP3K5, MDK, MEF2C, MEST, MFAP4, MGP, MGST1, MMP10, MMP14, MMP2, MRPL33, MRPS6, MT1E, MT2A, MTHFD2, MXRA8, MYC, MYDGF, MYH11, MYLK, NAA20, NDP, NOTCH3, NPC2, OAZ2, OGN, OMD, OSTF1, PALMD, PAMR1, PAPPA, PHLDA1, PLA2G2A, PLA2G7, PLAC9, PLAT, PLPP1, PPDPF, PPP1R14A, PRDM1, PRL, PRLR, PTGDS, PTP4A3, RAB18, RAP1B, RASGRP2, RBP1, REN, RGCC, RGS2, RGS22, RGS5, RHEB, RIN2, RORB, RPL36A, RPL37, RPL37A, RPL38, S100A16, SARAF, SAT1, SH3BGRL3, SLC40A1, SOX4, SPARC, ST3GAL5, TAGLN, TGM2, TIMP3, TINAGL1, TM4SF1, TMBIM6, TMED10, TMEM45A, TPPP3, TPST1, TSC22D1, TXN, UBE2D1, UGDH, VCAN, WT1, ZFP36
